Source: Rummagene, which extracts columns of genes from supplementary tables. Genes are given as human symbols even where the study used another organism, and not in the table's order.

Genes (18): FAM50B, FOXI1, GJD3, GPR85, LRFN1, MON1B, NCKAP1, NDUFV3, NKD1, PTK6, SERPINB6, SFXN5, SH2D1A, SPATA25, ST3GAL6, TGFBRAP1, UBTF, WDR97
Column: 41540_2019_90_MOESM4_ESM.xlsx-CRC_GeneSets-Unnamed_664
Caption: of the data, the clusters of co-expression (subsequently referred to as modules, Supplemental Table **2**)  Supplemental Table 2

Genes (16): FAM53B, GKN1, GPR137B, LRRC4B, MORC2, NDUFA5, NECAP1, PTPN18, SFTA2, SGK2, SIGLEC1, SPINK7, ST8SIA4, THADA, UFSP1, WNK1
Column: 41540_2019_90_MOESM4_ESM.xlsx-CRC_GeneSets-Unnamed_665
Caption: of the data, the clusters of co-expression (subsequently referred to as modules, Supplemental Table **2**)  Supplemental Table 2

Genes (19): DIPK1C, FOXN4, GLI1, GPR146, LRRC4C, MATK, MOSPD3, NDUFAF7, NEDD1, NKD2, PTPRH, SGMS1, SH3BGRL2, SIGLEC7, SPNS2, STAB1, THAP4, ULK1, WNK2
Column: 41540_2019_90_MOESM4_ESM.xlsx-CRC_GeneSets-Unnamed_666
Caption: of the data, the clusters of co-expression (subsequently referred to as modules, Supplemental Table **2**)  Supplemental Table 2

Genes (16): FOXP3, GARIN2, GLI2, GPR161, MATN4, MPG, NEK4, NELL1, NMNAT3, PTPRR, SGSM3, SH3BP4, SIGLEC9, SPTBN2, STARD8, WNT16
Column: 41540_2019_90_MOESM4_ESM.xlsx-CRC_GeneSets-Unnamed_667
Caption: of the data, the clusters of co-expression (subsequently referred to as modules, Supplemental Table **2**)  Supplemental Table 2

Genes (18): FOXR1, GLI3, GPR176, LRRC37A, MDFI, MPHOSPH6, NEMP1, NMT2, PXMP2, RMP64, SH3GLB1, SHANK2, SIRPA, SPTBN4, STAT2, THUMPD2, UNC13D, WSB1
Column: 41540_2019_90_MOESM4_ESM.xlsx-CRC_GeneSets-Unnamed_668
Caption: of the data, the clusters of co-expression (subsequently referred to as modules, Supplemental Table **2**)  Supplemental Table 2

Genes (18): FAM117A, GLIPR1, GPRASP1, LRRC45, MEAF6, MPND, NET1, NFAT5, NOD2, QSOX1, SHF, SHROOM2, SIRPB1, SRARP, STAT4, TIAL1, UNC119, XRCC2
Column: 41540_2019_90_MOESM4_ESM.xlsx-CRC_GeneSets-Unnamed_669
Caption: of the data, the clusters of co-expression (subsequently referred to as modules, Supplemental Table **2**)  Supplemental Table 2

Genes (19): FAM133A, FRMD1, GLIS1, GPRC5B, LRTM2, MEIOC, MPV17L2, NFATC2IP, NFU1, NOL4L, RAB3B, SHROOM3, SHROOM4, SIRPB2, SRL, STEAP4, TIGAR, USHBP1, XYLT2
Column: 41540_2019_90_MOESM4_ESM.xlsx-CRC_GeneSets-Unnamed_670
Caption: of the data, the clusters of co-expression (subsequently referred to as modules, Supplemental Table **2**)  Supplemental Table 2

Genes (18): FAM135B, FRMD7, GLIS2, GPSM1, LTB4R, MEX3B, MRE11, NFIA, NFYA, RAB13, SI, SIAH1, SIRPG, SSC4D, STK10, TIMELESS, USP26, YTHDC1
Column: 41540_2019_90_MOESM4_ESM.xlsx-CRC_GeneSets-Unnamed_671
Caption: of the data, the clusters of co-expression (subsequently referred to as modules, Supplemental Table **2**)  Supplemental Table 2

Genes (17): FAM151A, FRMPD4, GLIS3, GPX3, LTC4S, MRI1, NFIB, NFYB, NOSTRIN, RAB26, SIAE, SIK2, SIT1, SSX2, STK17A, TIMM23B, ZBED6
Column: 41540_2019_90_MOESM4_ESM.xlsx-CRC_GeneSets-Unnamed_672
Caption: of the data, the clusters of co-expression (subsequently referred to as modules, Supplemental Table **2**)  Supplemental Table 2

Genes (15): FAM153A, FSCN3, GLRB, GPX7, MRPL2, NHLRC2, NHS, NOTUM, RAB27A, SIDT1, SLA, SLC1A7, STK17B, VCX2, ZBTB7A
Column: 41540_2019_90_MOESM4_ESM.xlsx-CRC_GeneSets-Unnamed_673
Caption: of the data, the clusters of co-expression (subsequently referred to as modules, Supplemental Table **2**)  Supplemental Table 2

Genes (18): FSD2, GLT8D2, GPX8, LY6H, MIA, MRPL4, NIF3L1, NIN, NOX1, RABAC1, RXYLT1, SIDT2, SLA2, SLC2A8, STAC3, STX11, VEPH1, ZBTB49
Column: 41540_2019_90_MOESM4_ESM.xlsx-CRC_GeneSets-Unnamed_674
Caption: of the data, the clusters of co-expression (subsequently referred to as modules, Supplemental Table **2**)  Supplemental Table 2

Genes (17): FAABTP, FSIP1, GLUL, LYRM2, MRPL11, NIFK, NKTR, NPAS2, RAP1GAP, SIPA1L2, SLAIN1, SLC3A1, STAR, SUCNR1, TAMALIN, VGF, ZC3H6
Column: 41540_2019_90_MOESM4_ESM.xlsx-CRC_GeneSets-Unnamed_675
Caption: of the data, the clusters of co-expression (subsequently referred to as modules, Supplemental Table **2**)  Supplemental Table 2

Genes (17): CFAP91, FST, GNAI2, GREM1, MRPL16, NALF2, NLN, NMD3, NPNT, RARRES1, SLAMF1, SLC1A1, SLC4A8, STAT5A, TMEM39A, VGLL1, ZC3H7B
Column: 41540_2019_90_MOESM4_ESM.xlsx-CRC_GeneSets-Unnamed_676
Caption: of the data, the clusters of co-expression (subsequently referred to as modules, Supplemental Table **2**)  Supplemental Table 2

Genes (16): FSTL5, GNAL, GREM2, MACO1, MRPL17, NLRP11, NNT, NR0B2, RASAL1, SLAMF8, SLC2A1, SLC5A6, STK32C, SWAP70, TMEM69, VRTN
Column: 41540_2019_90_MOESM4_ESM.xlsx-CRC_GeneSets-Unnamed_677
Caption: of the data, the clusters of co-expression (subsequently referred to as modules, Supplemental Table **2**)  Supplemental Table 2

Genes (17): FAM178B, FZD10, GNAZ, GRIA3, MAG, MRPL21, NOA1, NR1I2, RASD1, SLC1A3, SLC2A10, SLC6A4, STOML3, SYNJ1, TMEM177, VSTM2L, ZC3HAV1
Column: 41540_2019_90_MOESM4_ESM.xlsx-CRC_GeneSets-Unnamed_678
Caption: of the data, the clusters of co-expression (subsequently referred to as modules, Supplemental Table **2**)  Supplemental Table 2

Genes (18): FAM181A, GNB5, GRID1, MAP1LC3C, MMP16, MRPL23, NOC3L, NPHP3, NR5A2, RASSF6, SLC2A13, SLC2A5, SLC6A6, SUFU, SYTL3, TMEM182, VSX1, ZCWPW1
Column: 41540_2019_90_MOESM4_ESM.xlsx-CRC_GeneSets-Unnamed_679
Caption: of the data, the clusters of co-expression (subsequently referred to as modules, Supplemental Table **2**)  Supplemental Table 2

Genes (18): FAM184A, GABBR1, GNG2, GRK5, MAP1S, MMP17, MRPL28, NOC4L, NR6A1, RBM47, SLC4A4, SLC7A7, SLC9A8, SUSD3, TAGAP, TMEM185B, VWA5B1, ZFC3H1
Column: 41540_2019_90_MOESM4_ESM.xlsx-CRC_GeneSets-Unnamed_680
Caption: of the data, the clusters of co-expression (subsequently referred to as modules, Supplemental Table **2**)  Supplemental Table 2

Genes (17): FAM186B, GABRA4, GNG11, GRP, MAP2K7, MMP25, MRPL34, NOL10, NPIPA1, REG1A, SLC12A2, SLC4A11, SLC9A9, SVBP, TBC1D10C, WDR31, ZMAT1
Column: 41540_2019_90_MOESM4_ESM.xlsx-CRC_GeneSets-Unnamed_681
Caption: of the data, the clusters of co-expression (subsequently referred to as modules, Supplemental Table **2**)  Supplemental Table 2

Genes (18): ENTREP1, GABRA5, GPBAR1, MAP4K2, MORN1, MRPL48, NOLC1, NPIPA8, NRF1, REG1B, SLC13A2, SLC15A3, SLC5A1, SYCP3, TBX21, TMPO, WDR81, ZMYND11
Column: 41540_2019_90_MOESM4_ESM.xlsx-CRC_GeneSets-Unnamed_682
Caption: of the data, the clusters of co-expression (subsequently referred to as modules, Supplemental Table **2**)  Supplemental Table 2

Genes (17): ENTREP3, GABRA6, GPC1, GSTT2, MAPK4, MR1, MRPL49, NOP2, NPIPB5, NRXN2, SLC13A3, SLC16A6, SLC6A8, SYNGR3, TCIRG1, WFDC12, ZNF23
Column: 41540_2019_90_MOESM4_ESM.xlsx-CRC_GeneSets-Unnamed_683
Caption: of the data, the clusters of co-expression (subsequently referred to as modules, Supplemental Table **2**)  Supplemental Table 2

Genes (15): GABRB1, GPC6, MAPK8IP1, MRPL54, MSANTD1, NOP58, NSMCE1, QTMAN, REG3A, SLC16A9, SLC26A11, SYT8, TCL1A, TMTC2, ZBED8L
Column: 41540_2019_90_MOESM4_ESM.xlsx-CRC_GeneSets-Unnamed_684
Caption: of the data, the clusters of co-expression (subsequently referred to as modules, Supplemental Table **2**)  Supplemental Table 2

Genes (16): GABRB2, GPM6A, GUCY1A2, MRPS12, MYADML2, NPM3, NR2C2, NSUN7, REG4, SLC19A3, SLC31A2, SLC6A14, TCN2, TMTC3, WHRN, ZNF44
Column: 41540_2019_90_MOESM4_ESM.xlsx-CRC_GeneSets-Unnamed_685
Caption: of the data, the clusters of co-expression (subsequently referred to as modules, Supplemental Table **2**)  Supplemental Table 2

Genes (16): DYNLT5, FAM209B, GABRB3, GPM6B, GUCY1A1, MAPK11, MRPS34, NR2C1, NRBP2, NUAK2, RETNLB, SLC22A5, SLC37A2, SLC6A20, TAOK2, TPI1
Column: 41540_2019_90_MOESM4_ESM.xlsx-CRC_GeneSets-Unnamed_686
Caption: of the data, the clusters of co-expression (subsequently referred to as modules, Supplemental Table **2**)  Supplemental Table 2

Genes (16): GABRG2, GPR4, GUCY1B1, INKA2, MAPRE3, MSH6, MYCN, NRDC, NRIP1, RETSAT, SLC26A2, SLC7A14, TDRD9, TPRKB, WNT8B, ZNF83
Column: 41540_2019_90_MOESM4_ESM.xlsx-CRC_GeneSets-Unnamed_687
Caption: of the data, the clusters of co-expression (subsequently referred to as modules, Supplemental Table **2**)  Supplemental Table 2

Genes (16): GABRR1, GPR68, GULP1, MSRB1, MYH1, NSMCE4A, NSUN5, RGP1, SLC30A2, SLC47A1, SLC9A2, TAS2R3, TESPA1, TRIAP1, WNT9A, ZNF91
Column: 41540_2019_90_MOESM4_ESM.xlsx-CRC_GeneSets-Unnamed_688
Caption: of the data, the clusters of co-expression (subsequently referred to as modules, Supplemental Table **2**)  Supplemental Table 2

Genes (16): FAM222B, GABRR2, GPR85, GXYLT2, MSX1, MYH2, NT5DC1, RHBDF1, SLC17A5, SLC35B3, SLCO2B1, TBC1D9B, TEX14, TRMT11, XKR6, ZNF124
Column: 41540_2019_90_MOESM4_ESM.xlsx-CRC_GeneSets-Unnamed_689
Caption: of the data, the clusters of co-expression (subsequently referred to as modules, Supplemental Table **2**)  Supplemental Table 2

Genes (15): GAD2, GPR137B, GYPC, MATK, MTA1, MYH3, NUBPL, NUDT7, RHBDL2, SLC18A1, SLC35H1, SMAP2, TBC1D25, TFEC, TRMT61B
Column: 41540_2019_90_MOESM4_ESM.xlsx-CRC_GeneSets-Unnamed_690
Caption: of the data, the clusters of co-expression (subsequently referred to as modules, Supplemental Table **2**)  Supplemental Table 2

Genes (17): FAM234B, GPR146, MATN4, MTCH2, MYH4, NT5C2, NUDT19, NUDT3, RHOA, SLC38A4, SLC67A1, SNAI3, TBKBP1, TFPI2, TROAP, ZBTB7B, ZNF148
Column: 41540_2019_90_MOESM4_ESM.xlsx-CRC_GeneSets-Unnamed_691
Caption: of the data, the clusters of co-expression (subsequently referred to as modules, Supplemental Table **2**)  Supplemental Table 2

Genes (15): FARP2, GPR161, MBD3L2, MYH6, NUCKS1, NUDT5, NXPE1, RHOC, SLC38A11, SNX10, TBX1, THEMIS, TRUB1, ZBTB47, ZNF160
Column: 41540_2019_90_MOESM4_ESM.xlsx-CRC_GeneSets-Unnamed_692
Caption: of the data, the clusters of co-expression (subsequently referred to as modules, Supplemental Table **2**)  Supplemental Table 2

Genes (18): FAXDC2, GAGE1, GPR162, HACD1, MDFI, MTMR2, NUDT13, NUDT21, NXPE4, RHOF, SLC22A23, SLC39A2, SNX20, TBX4, THEMIS2, TSEN2, ZC2HC1B, ZNF248
Column: 41540_2019_90_MOESM4_ESM.xlsx-CRC_GeneSets-Unnamed_693
Caption: of the data, the clusters of co-expression (subsequently referred to as modules, Supplemental Table **2**)  Supplemental Table 2

Genes (17): FBXL18, GPR176, HAND2, MEAF6, MTSS2, MYH7B, NUMBL, NUP35, NYNRIN, RIC1, SLC26A7, SLC39A5, SOCS1, TCAP, TIAM1, TSFM, ZNF266
Column: 41540_2019_90_MOESM4_ESM.xlsx-CRC_GeneSets-Unnamed_694
Caption: of the data, the clusters of co-expression (subsequently referred to as modules, Supplemental Table **2**)  Supplemental Table 2

Genes (15): FBH1, GALNT13, GPRASP1, MEIOC, MYH13, NUP37, OCIAD2, RIMS3, SLC27A3, SLC44A1, TCF15, TIGIT, TTC27, ZFPM1, ZNF292
Column: 41540_2019_90_MOESM4_ESM.xlsx-CRC_GeneSets-Unnamed_695
Caption: of the data, the clusters of co-expression (subsequently referred to as modules, Supplemental Table **2**)  Supplemental Table 2

Genes (17): FBXO27, GALNT14, GPRC5B, HAS2, MEX3B, MUC3B, MYH15, NUP43, OCLN, RIPK1, SLC28A3, SLC44A3, SP140, TLR1, TTK, ZIC1, ZNF302
Column: 41540_2019_90_MOESM4_ESM.xlsx-CRC_GeneSets-Unnamed_696
Caption: of the data, the clusters of co-expression (subsequently referred to as modules, Supplemental Table **2**)  Supplemental Table 2

Genes (18): FBXO40, GALNT16, GPSM1, HDAC9, MUS81, MYL3, NUP107, ODF2L, OGDHL, RIPK3, SLC35A1, SLCO4A1, SPECC1, TCP11L1, TLR2, TTLL4, ZNF346, ZNF76
Column: 41540_2019_90_MOESM4_ESM.xlsx-CRC_GeneSets-Unnamed_697
Caption: of the data, the clusters of co-expression (subsequently referred to as modules, Supplemental Table **2**)  Supplemental Table 2

Genes (16): GALP, GPX3, HDGFL3, MVB12A, MYO3B, NUS1, OGFR, OGT, RNASE4, SLC35A5, SMAD6, TCTN2, TLR7, TUBA1B, ZNF324B, ZNF404
Column: 41540_2019_90_MOESM4_ESM.xlsx-CRC_GeneSets-Unnamed_698
Caption: of the data, the clusters of co-expression (subsequently referred to as modules, Supplemental Table **2**)  Supplemental Table 2

Genes (18): FCRL1, GALR3, GPX7, HEBP1, MIA, MYDGF, MYO18B, OGG1, OLA1, RNF125, SLC37A1, SMAD7, SPI1, TDRD12, TLR8, TUBA1C, ZNF341, ZNF417
Column: 41540_2019_90_MOESM4_ESM.xlsx-CRC_GeneSets-Unnamed_699
Caption: of the data, the clusters of co-expression (subsequently referred to as modules, Supplemental Table **2**)  Supplemental Table 2

Genes (15): FCRLA, GPX8, HECTD2, MILR1, MYEOV, NAT8, OPA1, RNF145, SLC39A8, SMAP1, SPIB, TEDC1, TLR10, ZNF414, ZNF440
Column: 41540_2019_90_MOESM4_ESM.xlsx-CRC_GeneSets-Unnamed_700
Caption: of the data, the clusters of co-expression (subsequently referred to as modules, Supplemental Table **2**)  Supplemental Table 2

Genes (16): FERD3L, GATAD2B, HECW2, MYH14, NAT14, OAT, OPHN1, OR7C2, RNF152, SLC41A2, SMIM24, SPOCK2, TAMALIN, TM6SF1, ZNF446, ZNF451
Column: 41540_2019_90_MOESM4_ESM.xlsx-CRC_GeneSets-Unnamed_701
Caption: of the data, the clusters of co-expression (subsequently referred to as modules, Supplemental Table **2**)  Supplemental Table 2

Genes (15): FEV, GREM1, HEG1, MYO9B, NBAS, ODC1, ORAI2, RNF186, SLC44A4, SMOC2, SPP1, TMEM51, TWF1, ZNF462, ZNF524
Column: 41540_2019_90_MOESM4_ESM.xlsx-CRC_GeneSets-Unnamed_702
Caption: of the data, the clusters of co-expression (subsequently referred to as modules, Supplemental Table **2**)  Supplemental Table 2

Genes (15): FGF5, GBX1, GREM2, HES4, OR10H2, OR7E24, OTUD3, RPS6KA5, SLC50A1, SMPD3, SRGN, TMEM86A, TWNK, ZNF493, ZNF552
Column: 41540_2019_90_MOESM4_ESM.xlsx-CRC_GeneSets-Unnamed_703
Caption: of the data, the clusters of co-expression (subsequently referred to as modules, Supplemental Table **2**)  Supplemental Table 2

Genes (15): GC, GRIA3, HEY1, NAA40, NCAN, ORAI1, ORC2, RRAGC, SLCO1B1, SMTNL2, SSTR2, TEX11, TMEM121B, TXNDC9, ZNF554
Column: 41540_2019_90_MOESM4_ESM.xlsx-CRC_GeneSets-Unnamed_704
Caption: of the data, the clusters of co-expression (subsequently referred to as modules, Supplemental Table **2**)  Supplemental Table 2

Genes (17): FGF16, GCM1, GRID1, HEY2, NAA60, ORC3, OSBPL2, PAK2, RRAS2, SLCO1B3, SNCAIP, ST3GAL5, TEX101, TMEM131L, TXNRD1, ZNF518A, ZNF556
Column: 41540_2019_90_MOESM4_ESM.xlsx-CRC_GeneSets-Unnamed_705
Caption: of the data, the clusters of co-expression (subsequently referred to as modules, Supplemental Table **2**)  Supplemental Table 2

Genes (17): FGG, GCM2, GRK5, HEYL, MMP16, NADSYN1, NECAB2, ORC4, OSER1, PAN2, RSPH1, ST3GAL6, TGM1, TMEM140, TYMS, ZNF562, ZNF653
Column: 41540_2019_90_MOESM4_ESM.xlsx-CRC_GeneSets-Unnamed_706
Caption: of the data, the clusters of co-expression (subsequently referred to as modules, Supplemental Table **2**)  Supplemental Table 2

Genes (16): FGL1, GCNT4, GRP, HGF, MMP17, NAE1, NEU4, ORC6, PARP8, RTEL1, SLCO4C1, ST8SIA4, TGM4, TMEM156, ZNF587, ZNF683
Column: 41540_2019_90_MOESM4_ESM.xlsx-CRC_GeneSets-Unnamed_707
Caption: of the data, the clusters of co-expression (subsequently referred to as modules, Supplemental Table **2**)  Supplemental Table 2

Genes (16): FHAD1, HHIP, MMP25, NAGA, NEUROG2, ORMDL1, OVOL1, PARP11, RTN2, SLITRK6, STAB1, THAP3, TMEM163, TYSND1, ZNF589, ZNF784
Column: 41540_2019_90_MOESM4_ESM.xlsx-CRC_GeneSets-Unnamed_708
Caption: of the data, the clusters of co-expression (subsequently referred to as modules, Supplemental Table **2**)  Supplemental Table 2

Genes (17): GDAP1L1, GSTT2, MORN1, NAGPA, NFKBIL1, OSGEPL1, OXGR1, PATL2, S100A2, SLMAP, SNTB1, STARD8, STING1, THAP8, UBA5, ZNF600, ZNF787
Column: 41540_2019_90_MOESM4_ESM.xlsx-CRC_GeneSets-Unnamed_709
Caption: of the data, the clusters of co-expression (subsequently referred to as modules, Supplemental Table **2**)  Supplemental Table 2

Genes (19): FIZ1, GDF5, HIC1, MR1, NAGS, NGB, PA2G4, PABPC1L, PBRM1, QTMAN, S100A10, SLPI, SNX30, STAT2, TINCR, TMEM255A, UBE2N, ZNF611, ZNF793
Column: 41540_2019_90_MOESM4_ESM.xlsx-CRC_GeneSets-Unnamed_710
Caption: of the data, the clusters of co-expression (subsequently referred to as modules, Supplemental Table **2**)  Supplemental Table 2

Genes (17): FLG, GDF9, GUCY1A2, HIF1A, MSANTD1, NANOS1, NGDN, PACRG, PADI2, PCCA, S100A13, SMAD9, SORCS3, STAT4, TNFAIP2, UBE3B, ZNF621
Column: 41540_2019_90_MOESM4_ESM.xlsx-CRC_GeneSets-Unnamed_711
Caption: of the data, the clusters of co-expression (subsequently referred to as modules, Supplemental Table **2**)  Supplemental Table 2

Genes (17): GDF10, GUCY1A1, HIGD1B, MYADML2, NAP1L4, NKAIN4, PAH, PAK1, PCDH19, S100A14, SMARCA2, SORL1, STEAP4, TIPE2, UBXN4, ZNF638, ZNF835
Column: 41540_2019_90_MOESM4_ESM.xlsx-CRC_GeneSets-Unnamed_712
Caption: of the data, the clusters of co-expression (subsequently referred to as modules, Supplemental Table **2**)  Supplemental Table 2

Genes (13): GDPD1, GUCY1B1, HIP1, PAIP2B, PALB2, S100A16, SMCO4, SOSTDC1, STK10, TMEFF2, TNFRSF1B, UGGT1, ZNF665
Column: 41540_2019_90_MOESM4_ESM.xlsx-CRC_GeneSets-Unnamed_713
Caption: of the data, the clusters of co-expression (subsequently referred to as modules, Supplemental Table **2**)  Supplemental Table 2

Genes (19): BLTP3A, CIAO3, FLRT1, GDPD2, GULP1, HIVEP2, MYCN, NKX2-5, PALD1, PARG, PCDHGA8, S100P, SMIM12, SOWAHA, STK17A, TMEM38A, TNFRSF4, ZNF692, ZSWIM4
Column: 41540_2019_90_MOESM4_ESM.xlsx-CRC_GeneSets-Unnamed_714
Caption: of the data, the clusters of co-expression (subsequently referred to as modules, Supplemental Table **2**)  Supplemental Table 2

Genes (17): BLTP3B, FLVCR2, GFRA1, GXYLT2, HLX, MYH1, NARS2, NKX2-8, PANK1, PARPBP, PCF11, SMIM14, SOWAHC, STK17B, TMEM59L, TNFRSF9, ZNF700
Column: 41540_2019_90_MOESM4_ESM.xlsx-CRC_GeneSets-Unnamed_715
Caption: of the data, the clusters of co-expression (subsequently referred to as modules, Supplemental Table **2**)  Supplemental Table 2

Genes (17): FLYWCH1, GFRA4, GYPC, HMCN1, MYH2, NKX6-1, PASK, PCNX2, SAXO1, SMPDL3A, SOX4, STX11, TENT4B, TMEM132C, TNFSF8, ULK4, ZNF701
Column: 41540_2019_90_MOESM4_ESM.xlsx-CRC_GeneSets-Unnamed_716
Caption: of the data, the clusters of co-expression (subsequently referred to as modules, Supplemental Table **2**)  Supplemental Table 2

Genes (17): FMN1, GGA1, HOMER3, MYH3, NAT10, NLRP6, PAQR5, PAWR, PCNX4, SBSPON, SNX24, SP5, SUCNR1, TMEM151A, TNFSF13B, UNC50, ZNF721
Column: 41540_2019_90_MOESM4_ESM.xlsx-CRC_GeneSets-Unnamed_717
Caption: of the data, the clusters of co-expression (subsequently referred to as modules, Supplemental Table **2**)  Supplemental Table 2

Genes (15): FMO4, GGA2, HOPX, MYH4, NCAPD3, NMRK2, PAQR8, PCBD1, SCARB2, SOD3, SP6, TMEM184A, TNIP3, UNC93A, ZNF763
Column: 41540_2019_90_MOESM4_ESM.xlsx-CRC_GeneSets-Unnamed_718
Caption: of the data, the clusters of co-expression (subsequently referred to as modules, Supplemental Table **2**)  Supplemental Table 2

Genes (15): FNDC5, GGACT, HACD1, MYH6, NCLN, NMUR1, PARD6B, PCBP2, SCEL, SPAG1, SPAG11B, SWAP70, TMEM238, TOX2, UNG
Column: 41540_2019_90_MOESM4_ESM.xlsx-CRC_GeneSets-Unnamed_719
Caption: of the data, the clusters of co-expression (subsequently referred to as modules, Supplemental Table **2**)  Supplemental Table 2

Genes (15): FOXH1, GHRL, HAND2, HOXB2, MT-ND6, NCOR2, PARM1, PCGF5, PDE11A, SCG5, SPAG4, SPATA18, SYNJ1, UQCRFS1, ZNF789
Column: 41540_2019_90_MOESM4_ESM.xlsx-CRC_GeneSets-Unnamed_720
Caption: of the data, the clusters of co-expression (subsequently referred to as modules, Supplemental Table **2**)  Supplemental Table 2

Genes (14): FOXI1, GIGYF1, MYH7B, NDE1, NOXA1, PCGF6, PDIK1L, SCGB2A1, SPAG16, SPCS3, SYTL3, TRAF1, UROS, ZNF791
Column: 41540_2019_90_MOESM4_ESM.xlsx-CRC_GeneSets-Unnamed_721
Caption: of the data, the clusters of co-expression (subsequently referred to as modules, Supplemental Table **2**)  Supplemental Table 2

Genes (16): ATP5MK, FOXJ2, GJA8, HAS2, HOXD8, MYH13, NDST4, NPAS1, PBLD, PCMT1, SCIN, SPATA2, SPDEF, TAGAP, TMPRSS5, TRAF3IP3
Column: 41540_2019_90_MOESM4_ESM.xlsx-CRC_GeneSets-Unnamed_722
Caption: of the data, the clusters of co-expression (subsequently referred to as modules, Supplemental Table **2**)  Supplemental Table 2

Genes (12): GJA9, HDAC9, MYH15, NDUFA3, PCDH8, PCNP, SDR16C5, SPINK1, SPINK2, TBC1D10C, TNFRSF13B, ZNF862
Column: 41540_2019_90_MOESM4_ESM.xlsx-CRC_GeneSets-Unnamed_723
Caption: of the data, the clusters of co-expression (subsequently referred to as modules, Supplemental Table **2**)  Supplemental Table 2

Genes (18): FOXN4, GJA10, HDGFL3, HPS5, MYL3, NDUFA7, NPFF, PCDH20, PCNT, PDYN, SEC24D, SPINK4, SPTBN5, TBC1D19, TNNI2, TRAT1, USP5, ZRANB2
Column: 41540_2019_90_MOESM4_ESM.xlsx-CRC_GeneSets-Unnamed_724
Caption: of the data, the clusters of co-expression (subsequently referred to as modules, Supplemental Table **2**)  Supplemental Table 2

Genes (16): FOXP3, GJB4, HEBP1, HRH1, MYO3B, NDUFA11, NPFFR1, PCDHGA11, PCYOX1, PECR, SEMA4B, SPINT1, SRC, TBX21, TNNT3, USP39
Column: 41540_2019_90_MOESM4_ESM.xlsx-CRC_GeneSets-Unnamed_725
Caption: of the data, the clusters of co-expression (subsequently referred to as modules, Supplemental Table **2**)  Supplemental Table 2

Genes (16): FOXR1, GJB6, HECTD2, HS3ST3A1, MYO18B, NDUFA13, NPPB, PCIF1, PDCD2, PELI1, SEMG1, SPPL2A, SRI, TCIRG1, TNRC6C, UXS1
Column: 41540_2019_90_MOESM4_ESM.xlsx-CRC_GeneSets-Unnamed_726
Caption: of the data, the clusters of co-expression (subsequently referred to as modules, Supplemental Table **2**)  Supplemental Table 2

Genes (14): GJD2, HECW2, HSD17B6, NAT8, NDUFAB1, NPW, PCK1, PDCD10, PEX13, SERPINA1, SPTLC3, SRPX2, TCL1A, VDAC2
Column: 41540_2019_90_MOESM4_ESM.xlsx-CRC_GeneSets-Unnamed_727
Caption: of the data, the clusters of co-expression (subsequently referred to as modules, Supplemental Table **2**)  Supplemental Table 2

Genes (15): FRMD1, GK2, HEG1, HSPA6, NAT14, NDUFB7, PCMTD2, PDCD11, PF4V1, SERPINA3, SPTSSB, SRSF6, TCN2, TRAPPC2L, VEZT
Column: 41540_2019_90_MOESM4_ESM.xlsx-CRC_GeneSets-Unnamed_728
Caption: of the data, the clusters of co-expression (subsequently referred to as modules, Supplemental Table **2**)  Supplemental Table 2

Genes (17): DYNLT5, FRMD7, GKN2, HES4, HSPA12A, NBAS, NDUFB10, NR2E3, PCTP, PDCL3, PGBD3, SERPINB1, SQOR, SS18L1, TREM1, TRIM17, VPS26A
Column: 41540_2019_90_MOESM4_ESM.xlsx-CRC_GeneSets-Unnamed_729
Caption: of the data, the clusters of co-expression (subsequently referred to as modules, Supplemental Table **2**)  Supplemental Table 2

Genes (16): FRMPD4, GLDN, HEY1, HSPA12B, NDUFC2, NRCAM, PDCD6IP, PDHX, PGF, SERPINB5, SRD5A3, SSBP4, TDRD9, TREM2, TRIM40, VPS29
Column: 41540_2019_90_MOESM4_ESM.xlsx-CRC_GeneSets-Unnamed_730
Caption: of the data, the clusters of co-expression (subsequently referred to as modules, Supplemental Table **2**)  Supplemental Table 2

Genes (15): FSCN3, GLG1, HEY2, HSPB1, NCAN, NDUFS3, NRIP2, PDE3A, PDIA4, SERPINB6, SSTR1, SSUH2, TESPA1, TRIM46, VPS54
Column: 41540_2019_90_MOESM4_ESM.xlsx-CRC_GeneSets-Unnamed_731
Caption: of the data, the clusters of co-expression (subsequently referred to as modules, Supplemental Table **2**)  Supplemental Table 2

Genes (15): FSD2, GLP1R, HEYL, HSPB2, NDUFS7, NRL, PDE3B, PDIA6, PHC3, SERTAD1, ST3GAL4, ST6GAL1, TET1, TRIM63, VTI1A
Column: 41540_2019_90_MOESM4_ESM.xlsx-CRC_GeneSets-Unnamed_732
Caption: of the data, the clusters of co-expression (subsequently referred to as modules, Supplemental Table **2**)  Supplemental Table 2

Genes (17): FSIP1, GLP2R, HGF, HSPB7, NDUFV1, NECAB2, NTF3, PDE6A, PDP2, PHF3, SERTAD2, ST14, ST6GALNAC1, TEX14, TRIM22, TRIML2, WAPL
Column: 41540_2019_90_MOESM4_ESM.xlsx-CRC_GeneSets-Unnamed_733
Caption: of the data, the clusters of co-expression (subsequently referred to as modules, Supplemental Table **2**)  Supplemental Table 2

Genes (17): FST, GLRA3, HHIP, HSPB8, NEK11, NEU4, NTN3, PDE9A, PDSS1, PHIP, SERTAD3, ST6GALNAC2, STAU1, TFEC, TRMT61A, TRPV2, WARS2
Column: 41540_2019_90_MOESM4_ESM.xlsx-CRC_GeneSets-Unnamed_734
Caption: of the data, the clusters of co-expression (subsequently referred to as modules, Supplemental Table **2**)  Supplemental Table 2

Genes (16): FSTL5, GLYAT, HSPG2, NEUROG2, NFATC3, NTN5, PDRG1, PDSS2, PHOSPHO1, SFTA2, ST6GALNAC6, STK4, TFPI2, TRPM5, TSPAN32, WBP11
Column: 41540_2019_90_MOESM4_ESM.xlsx-CRC_GeneSets-Unnamed_735
Caption: of the data, the clusters of co-expression (subsequently referred to as modules, Supplemental Table **2**)  Supplemental Table 2

Genes (16): FZD10, GLYATL1, HIC1, HTR2A, NFIC, NFKBIL1, NTNG2, PDXK, PDZK1, PHYKPL, SGMS1, STEAP1, STK38, THEMIS, TYMP, WDCP
Column: 41540_2019_90_MOESM4_ESM.xlsx-CRC_GeneSets-Unnamed_736
Caption: of the data, the clusters of co-expression (subsequently referred to as modules, Supplemental Table **2**)  Supplemental Table 2

Genes (16): GML, HIF1A, HTR2B, NFIX, NGB, NTRK1, PEBP1, PEPD, PIGK, SGSM3, STEAP2, STMN3, THEMIS2, TSNAXIP1, TYROBP, WDR12
Column: 41540_2019_90_MOESM4_ESM.xlsx-CRC_GeneSets-Unnamed_737
Caption: of the data, the clusters of co-expression (subsequently referred to as modules, Supplemental Table **2**)  Supplemental Table 2

Genes (16): GMNC, HIGD1B, HTRA1, NFKB2, NGDN, NUDT14, PER2, PEX3, PIGL, SH3GLB1, STIM2, STOX1, TIAM1, TSPO2, U2AF1L4, WDR33
Column: 41540_2019_90_MOESM4_ESM.xlsx-CRC_GeneSets-Unnamed_738
Caption: of the data, the clusters of co-expression (subsequently referred to as modules, Supplemental Table **2**)  Supplemental Table 2

Genes (16): GABBR1, GNG3, HIP1, HTRA3, NFKBIB, NKAIN4, PEX5, PFDN4, PIK3C2A, SHF, STRA6, STS, TIGIT, TTC16, UBASH3A, WDR43
Column: 41540_2019_90_MOESM4_ESM.xlsx-CRC_GeneSets-Unnamed_739
Caption: of the data, the clusters of co-expression (subsequently referred to as modules, Supplemental Table **2**)  Supplemental Table 2

Genes (16): GABRA1, GNG13, HIVEP2, IAH1, NFRKB, OBSCN, PEX7, PHACTR3, PIKFYVE, SHROOM3, STRADB, STXBP1, TLR1, TTR, UBASH3B, WDR75
Column: 41540_2019_90_MOESM4_ESM.xlsx-CRC_GeneSets-Unnamed_740
Caption: of the data, the clusters of co-expression (subsequently referred to as modules, Supplemental Table **2**)  Supplemental Table 2

Genes (17): GABRA4, GNRH1, HLX, IBSP, NIP7, NKX2-5, OBSL1, PGAM5, PHF20, PJA2, SI, STT3B, STXBP5, TLR2, TULP1, UBE2E2, WDSUB1
Column: 41540_2019_90_MOESM4_ESM.xlsx-CRC_GeneSets-Unnamed_741
Caption: of the data, the clusters of co-expression (subsequently referred to as modules, Supplemental Table **2**)  Supplemental Table 2

Genes (17): CIMAP1C, GABRA5, GNRHR, HMCN1, IDS, NKAPD1, NKX2-8, PGM3, PHF21B, PJVK, SIAE, STX16, STYK1, TLR5, TWF2, UCP1, XPOT
Column: 41540_2019_90_MOESM4_ESM.xlsx-CRC_GeneSets-Unnamed_742
Caption: of the data, the clusters of co-expression (subsequently referred to as modules, Supplemental Table **2**)  Supplemental Table 2

Genes (16): GABRA6, GP9, HOMER3, IER5L, NKX6-1, NME3, ONECUT1, PHB2, PHYH, SIDT1, STX19, SYT13, TLR7, TYR, UCP2, XRCC5
Column: 41540_2019_90_MOESM4_ESM.xlsx-CRC_GeneSets-Unnamed_743
Caption: of the data, the clusters of co-expression (subsequently referred to as modules, Supplemental Table **2**)  Supplemental Table 2

Genes (16): GABRB1, GPATCH3, HOPX, IFFO1, NLRP6, NME4, OR1J4, PID1, PLCXD1, SIDT2, SULT1B1, SYTL1, TLR8, UBIAD1, UROD, YAF2
Column: 41540_2019_90_MOESM4_ESM.xlsx-CRC_GeneSets-Unnamed_744
Caption: of the data, the clusters of co-expression (subsequently referred to as modules, Supplemental Table **2**)  Supplemental Table 2

Genes (15): GABRB2, GPLD1, IFNAR2, NME6, NMNAT2, PHF10, PIGT, PLEKHA3, SIPA1L2, SULT2B1, SYTL2, TLR10, UBTF, VAMP1, YARS2
Column: 41540_2019_90_MOESM4_ESM.xlsx-CRC_GeneSets-Unnamed_745
Caption: of the data, the clusters of co-expression (subsequently referred to as modules, Supplemental Table **2**)  Supplemental Table 2

Genes (17): GABRB3, GPR12, HOXB2, IGDCC4, NMRAL1, NMRK2, OR10H1, PHF19, PIGU, PLEKHM3, SLC1A1, SUMF1, SYTL5, TM6SF1, UCMA, VAMP5, YBX3
Column: 41540_2019_90_MOESM4_ESM.xlsx-CRC_GeneSets-Unnamed_746
Caption: of the data, the clusters of co-expression (subsequently referred to as modules, Supplemental Table **2**)  Supplemental Table 2

Genes (15): GABRG2, GPR15, IGF1, NMUR1, NOB1, ORM1, PHGDH, PIGZ, SLC2A1, SUOX, TACSTD2, TMEM25, UCP3, VAV1, YEATS4
Column: 41540_2019_90_MOESM4_ESM.xlsx-CRC_GeneSets-Unnamed_747
Caption: of the data, the clusters of co-expression (subsequently referred to as modules, Supplemental Table **2**)  Supplemental Table 2

Genes (13): GABRR1, GPR19, HOXD8, IGFBP3, PHLDA1, PIK3CB, SLC2A10, SUSD1, TBC1D2, TMEM51, UFSP1, VMO1, YIPF4
Column: 41540_2019_90_MOESM4_ESM.xlsx-CRC_GeneSets-Unnamed_748
Caption: of the data, the clusters of co-expression (subsequently referred to as modules, Supplemental Table **2**)  Supplemental Table 2

Genes (14): GABRR2, GPR21, IGFBP4, NOXA1, OSBPL5, PHOSPHO2, PIK3R1, SLC2A13, SYNE4, TBC1D23, TMEM86A, ULK1, VNN2, YWHAQ
Column: 41540_2019_90_MOESM4_ESM.xlsx-CRC_GeneSets-Unnamed_749
Caption: of the data, the clusters of co-expression (subsequently referred to as modules, Supplemental Table **2**)  Supplemental Table 2

Paper: PMC6459838 (part 30 of 35)
